Paper: PMC13663244
Source: Rummagene, which extracts columns of genes from supplementary tables. Genes are given as human symbols even where the study used another organism, and not in the table's order.

Column: 13059_2026_4205_MOESM4_ESM.xlsx-Uninfected-Unnamed_4
Genes (281): ABHD3 ABHD4 ACTG1 AGPAT5 AIM2 AKAP9 AKIP1 ALDH3A2 ALG8 ANAPC16 ANKRD10 ANKRD36C ANTKMT APIP ARIH2 ARL14EP ASCC3 ATAD3A ATAD3B ATP10D ATP5MJ ATP5MK ATP5PD ATP5PO BCL2A1 BCL2L12 BTN3A2 BUB3 C11orf24 C15orf40 C4orf33 CASP8AP2 CCDC198 CCDC32 CCDC66 CD200R1 CD46 CD58 CDK11A CDK11B CDRT4 CEACAM21 CENPE CENPQ CEP104 CEP20 CFLAR CHI3L2 CHLSN CHRAC1 CLDND1 CNTLN COPB1 COQ2 COQ9 COX16 COX20 COX6C COX7A2L CSE1L CTNNBL1 DAP DARS1 DCPS DCXR DGAT2 DHRS4 DHRS4L2 DIDO1 DMAC1 DNMT1 DPP7 DR1 DYM EFCAB11 EHD1 EIF2A EIF2S2 EIF3J ELK4 ELP5 ERCC6L2 FAM161A FCGR2B FDPS GAD1 GCAT GFPT1 GIMAP8 GINS1 GNL3 GOLGA8A GOLGA8B GOLIM4 GSKIP GSTO1 GTF3C6 HADHB HAGH HLA-A HLA-B HLA-C HLA-DMA HLA-DPA1 HLA-DPB1 HLA-DQA1 HLA-DQA2 HLA-DQB1 HLA-DQB2 HLA-DRB1 HLA-DRB5 HLA-G HMGN4 HMSD HNRNPK HPF1 HSCB HSPA14 HTRA2 IFI44L INO80B INPP1 ITGB2 KATNBL1 KIAA1586 KLHL18 KLHL5 KMT5A L3MBTL3 LARP4 LARP7 LGALS9 LY75 M6PR MANBA MAPDA MCM3 METTL2B MMAB MNAT1 MRPL11 MRPL19 MRPL3 MRPL43 MRPL52 MRPS18C MRPS34 MRPS7 MTERF4 MTIF2 MUTYH MZT2A MZT2B NAP1L4 NAPRT NBN NDUFA12 NDUFA3 NDUFAF8 NDUFS5 NDUFV3 NFX1 NRIP1 NSA2 NT5DC2 NTPCR NUMB NUPR2 OAS1 OCIAD2 OS9 PAK1 PAPSS1 PARP2 PARP4 PATJ PCM1 PFKP PHF11 PIGBOS1 PLA1A POLR2J2 POLR3G PPP3CC PRC1 PRKAR1B PRKRIP1 PSMA4 PSMB5 PSMC3IP PSMG4 PSPH PYROXD1 QRSL1 R3HCC1L RAB8B RBIS RBKS RMDN1 RNF181 RNF19A RPLP0 RPS9 RUNX3 RYK SAT2 SDHAF4 SEC61G SEPTIN2 SERPINB9 SETD4 SFI1 SFXN1 SGO2 SH3YL1 SIDT1 SIRAL2 SLC35E1 SNAP23 SNRPB SNRPB2 SNRPD3 SNX5 SP140 SPDL1 SRP14 ST7L STAU1 STK33 STK38 STK38L STYXL1 SUPT5H SWAP70 SYNRG TAMM41 TAPBPL TBCA TDG TEFM TEX10 TIFA TINAG TLN1 TMEM167A TMX1 TNFAIP2 TOMM7 TOR1AIP1 TPGS2 TROAP TSLIG1 TSLIG3B TTC4 TVP23A TVP23C TYW3 UFD1 UGP2 UQCC6 UQCR10 UQCRB UQCRQ UROS VPS36 VPS41 WARS1 XPNPEP3 YIF1A YWHAH ZBTB20 ZFP91 ZNF28 ZNF468 ZNF512 ZNF552 ZNF738 ZNF85 ZNF852 ZNF878 ZNF880

Column: 13059_2026_4205_MOESM4_ESM.xlsx-CA09-group_id
Genes (191): ABCA5 ABHD3 ACADM AKR1B1 ALDH3A2 ALG8 ANAPC16 ANKRD36C ANTKMT ARIH2 ATP5MJ ATP5MK ATP5PD ATP5PO BCL2A1 BCL2L12 C11orf24 C15orf40 CAMTA1 CAPZA2 CCDC32 CD58 CDC7 CDK11A CDK11B CDRT4 CEACAM21 CENPE CEP20 CEP57 CEP95 CFLAR CHLSN CLCC1 CLDND1 COMMD8 COPB1 COQ9 COX16 COX6C COX7A2L CRYL1 CSE1L CTSH CTSZ DDX60L DHRS4L2 DNMT1 DPP7 DYM EFCAB11 EIF2A EIF2S2 EIF3E ELK4 EML4 ERCC6L2 ERICH1 FAM111A FDPS FRA10AC1 GCAT GHITM GIMAP8 GINS1 GNL3 GOLGA8B GSKIP GTF3C6 HAGH HLA-A HLA-B HLA-C HLA-DMA HLA-DPA1 HLA-DPB1 HLA-DQA1 HLA-DQA2 HLA-DQB1 HLA-DQB2 HLA-DRB1 HLA-DRB5 HLA-F HLA-G HMSD HNRNPK HSBP1 HSP90B1 HSPA14 IFI44 IFI44L IFNAR2 INTS2 KIF3A KLHL5 LARP4 LGALS9 LIMS1 M6PR MAPDA MCUR1 MDM2 METAP1 MGST1 MIX23 MMAB MRPL16 MRPL43 MRPS18C MRPS34 MTERF4 MX1 MZT2A NAAA NAP1L4 NAPRT NCOA3 NDUFA12 NDUFAF8 NDUFB1 NDUFB2 NDUFS5 NSA2 NUMB OAS1 OCIAD2 OIP5 PAK1 PAPSS1 PARK7 PARP2 PATJ PCM1 PFKP PIGBOS1 POM121C PPP3CC PRKAR1B PSMG4 PYROXD1 RBIS RMDN1 RNASEH1 RNF214 RPLP0 RPS9 RUNX3 SAT2 SEC61G SH3YL1 SIDT1 SMAD5 SNAP29 SNRPB2 SP140 SPDL1 SRP14 STK33 STK38 STRBP STYXL1 SUB1 SYNJ2BP SYNRG TAPBPL TBCA TDG TIFA TMEM167A TOR1AIP1 TPGS2 TPRKB TSLIG1 TVP23A TVP23C TYW3 U2AF1L4 UBE2L6 UGP2 UQCRB UQCRQ USO1 XPNPEP3 YIF1A YWHAH ZFP91 ZNF552 ZNF718 ZNF738 ZNF85 ZNF880

Column: 13059_2026_4205_MOESM4_ESM.xlsx-CA09-gene_name
Genes (191): ABCA5 ABHD3 ACADM AKR1B1 ALDH3A2 ALG8 ANAPC16 ANKRD36C ANTKMT ARIH2 ATP5MJ ATP5MK ATP5PD ATP5PO BCL2A1 BCL2L12 C11orf24 C15orf40 CAMTA1 CAPZA2 CCDC32 CD58 CDC7 CDK11A CDK11B CDRT4 CEACAM21 CENPE CEP20 CEP57 CEP95 CFLAR CHLSN CLCC1 CLDND1 CLECL1 COMMD8 COPB1 COQ9 COX16 COX6C COX7A2L CRYL1 CSE1L CTSH CTSZ DDX60L DHRS4L2 DNMT1 DPP7 DYM EFCAB11 EIF2A EIF2S2 EIF3E ELK4 EML4 ERCC6L2 ERICH1 FAM111A FDPS FRA10AC1 GCAT GHITM GIMAP8 GINS1 GNL3 GOLGA8B GSKIP GTF3C6 HAGH HLA-A HLA-B HLA-C HLA-DMA HLA-DPA1 HLA-DPB1 HLA-DQA1 HLA-DQA2 HLA-DQB1 HLA-DQB2 HLA-DRB1 HLA-DRB5 HLA-F HLA-G HMSD HNRNPK HSBP1 HSP90B1 HSPA14 IFI44 IFI44L IFNAR2 INTS2 KIF3A KLHL5 LARP4 LGALS9 LIMS1 M6PR MAPDA MCUR1 MDM2 METAP1 MGST1 MIX23 MMAB MRPL16 MRPL43 MRPS18C MRPS34 MTERF4 MX1 MZT2A NAAA NAP1L4 NAPRT NCOA3 NDUFA12 NDUFAF8 NDUFB1 NDUFB2 NDUFS5 NSA2 NUMB OCIAD2 OIP5 PAK1 PAPSS1 PARK7 PARP2 PATJ PCM1 PFKP PIGBOS1 POM121C PPP3CC PRKAR1B PSMG4 PYROXD1 RBIS RMDN1 RNASEH1 RNF214 RPLP0 RPS9 RUNX3 SAT2 SEC61G SH3YL1 SIDT1 SMAD5 SNAP29 SNRPB2 SP140 SPDL1 SRP14 STK33 STK38 STRBP STYXL1 SUB1 SYNJ2BP SYNRG TAPBPL TBCA TDG TIFA TMEM167A TOR1AIP1 TPGS2 TPRKB TSLIG1 TVP23A TVP23C TYW3 U2AF1L4 UBE2L6 UGP2 UQCRB UQCRQ USO1 XPNPEP3 YIF1A YWHAH ZFP91 ZNF552 ZNF718 ZNF738 ZNF85 ZNF880

Column: 13059_2026_4205_MOESM6_ESM.xlsx-LRT_CA09vsUninfected-Unnamed_3; 13059_2026_4205_MOESM6_ESM.xlsx-Ztest_CA09vsUninfected-Ensembl
Genes (182): ABCA5 ABHD3 ACADM AKR1B1 ALDH3A2 ALG8 ANAPC16 ANKRD36C ANTKMT ARIH2 ATP5MJ ATP5MK ATP5PD ATP5PO BCL2A1 BCL2L12 C11orf24 C15orf40 CAMTA1 CAPZA2 CCDC32 CD58 CDC7 CDK11A CDK11B CDRT4 CEACAM21 CENPE CEP20 CEP57 CFLAR CHLSN CLCC1 CLDND1 COMMD8 COPB1 COQ9 COX16 COX6C COX7A2L CRYL1 CTSH CTSZ DDX60L DHRS4L2 DNMT1 DPP7 DYM EFCAB11 EIF2A EIF2S2 EIF3E ELK4 EML4 ERCC6L2 ERICH1 FAM111A FDPS FRA10AC1 GCAT GHITM GIMAP8 GINS1 GNL3 GOLGA8B GSKIP GTF3C6 HAGH HLA-A HLA-B HLA-C HLA-DMA HLA-DPA1 HLA-DPB1 HLA-DQA1 HLA-DQA2 HLA-DQB1 HLA-DQB2 HLA-DRB1 HLA-DRB5 HLA-G HMSD HNRNPK HSBP1 HSPA14 IFI44 IFI44L IFNAR2 INTS2 KIF3A KLHL5 LARP4 LGALS9 LIMS1 M6PR MAPDA MCUR1 MDM2 METAP1 MGST1 MIX23 MMAB MRPL16 MRPL43 MRPS18C MRPS34 MTERF4 MX1 MZT2A NAAA NAP1L4 NAPRT NCOA3 NDUFA12 NDUFAF8 NDUFS5 NSA2 NUMB OAS1 OCIAD2 OIP5 PAK1 PAPSS1 PARK7 PARP2 PATJ PCM1 PFKP PIGBOS1 POM121C PPP3CC PRKAR1B PSMG4 PYROXD1 RBIS RMDN1 RNF214 RPLP0 RPS9 RUNX3 SAT2 SEC61G SH3YL1 SIDT1 SMAD5 SNAP29 SNRPB2 SP140 SPDL1 SRP14 STK38 STRBP STYXL1 SUB1 SYNRG TAPBPL TBCA TDG TIFA TMEM167A TOR1AIP1 TPGS2 TPRKB TSLIG1 TVP23A TVP23C TYW3 U2AF1L4 UBE2L6 UGP2 UQCRB UQCRQ USO1 XPNPEP3 YIF1A YWHAH ZFP91 ZNF552 ZNF718 ZNF738 ZNF85 ZNF880

Column: 13059_2026_4205_MOESM6_ESM.xlsx-LRT_CA09vsUninfected-Unnamed_8
Genes (182): ABCA5 ABHD3 ACADM AKR1B1 ALDH3A2 ALG8 ANAPC16 ANKRD36C ANTKMT ARIH2 ATP5MJ ATP5MK ATP5PD ATP5PO BCL2A1 BCL2L12 C11orf24 C15orf40 CAMTA1 CAPZA2 CCDC32 CD58 CDC7 CDK11A CDK11B CDRT4 CEACAM21 CENPE CEP20 CEP57 CFLAR CHLSN CLCC1 CLDND1 CLECL1 COMMD8 COPB1 COQ9 COX16 COX6C COX7A2L CRYL1 CTSH CTSZ DDX60L DHRS4L2 DNMT1 DPP7 DYM EFCAB11 EIF2A EIF2S2 EIF3E ELK4 EML4 ERCC6L2 ERICH1 FAM111A FDPS FRA10AC1 GCAT GHITM GIMAP8 GINS1 GNL3 GOLGA8B GSKIP GTF3C6 HAGH HLA-A HLA-B HLA-C HLA-DMA HLA-DPA1 HLA-DPB1 HLA-DQA1 HLA-DQA2 HLA-DQB1 HLA-DQB2 HLA-DRB1 HLA-DRB5 HLA-G HMSD HNRNPK HSBP1 HSPA14 IFI44 IFI44L IFNAR2 INTS2 KIF3A KLHL5 LARP4 LGALS9 LIMS1 M6PR MAPDA MCUR1 MDM2 METAP1 MGST1 MIX23 MMAB MRPL16 MRPL43 MRPS18C MRPS34 MTERF4 MX1 MZT2A NAAA NAP1L4 NAPRT NCOA3 NDUFA12 NDUFAF8 NDUFS5 NSA2 NUMB OCIAD2 OIP5 PAK1 PAPSS1 PARK7 PARP2 PATJ PCM1 PFKP PIGBOS1 POM121C PPP3CC PRKAR1B PSMG4 PYROXD1 RBIS RMDN1 RNF214 RPLP0 RPS9 RUNX3 SAT2 SEC61G SH3YL1 SIDT1 SMAD5 SNAP29 SNRPB2 SP140 SPDL1 SRP14 STK38 STRBP STYXL1 SUB1 SYNRG TAPBPL TBCA TDG TIFA TMEM167A TOR1AIP1 TPGS2 TPRKB TSLIG1 TVP23A TVP23C TYW3 U2AF1L4 UBE2L6 UGP2 UQCRB UQCRQ USO1 XPNPEP3 YIF1A YWHAH ZFP91 ZNF552 ZNF718 ZNF738 ZNF85 ZNF880

Column: 13059_2026_4205_MOESM6_ESM.xlsx-CA09_Induced-group_id; 13059_2026_4205_MOESM6_ESM.xlsx-CA09_Induced-gene_name
Genes (16): ABHD3 CEP95 CSE1L FDPS HLA-B HLA-C HLA-DPA1 HLA-F HLA-G HSP90B1 IFNAR2 NDUFB1 NDUFB2 RNASEH1 STK33 SYNJ2BP

Column: 13059_2026_4205_MOESM7_ESM.xlsx-AICausal_BothDS0_2-Unnamed_9
Genes (61): AKAP9 APIP ATG2B BTN3A2 CA13 CCDC198 CEACAM21 CENPE CFAP43 CFLAR DHRS4L2 DR1 ELK4 FRA10AC1 GFPT1 GSKIP GTF3C6 HEXB HLA-DPA1 HLA-DPB1 HLA-DQA1 HLA-DRB1 HLA-DRB5 HMSD HNRNPK IFI44L ITGB2 LARP4 LGALS9 METTL2B MOGS NAP1L4 NDUFAF1 NDUFS5 NDUFV3 NT5DC2 OAS1 OS9 P4HTM PARP2 PBRM1 PIGBOS1 PPP3CC RBIS RPLP0 RPS16 RPS9 SH3YL1 SMAD5 STYXL1 SYNRG TIFA TINAG TOR1AIP1 TVP23C-CDRT4 TYW3 U2AF1L4 UGP2 XPNPEP3 ZFP91 ZNF878

Column: 13059_2026_4205_MOESM7_ESM.xlsx-AICausal_BothDS0_2-Unnamed_10
Genes (63): AKAP9 APIP ATG2B BTN3A2 CA13 CCDC198 CEACAM21 CENPE CFAP43 CFLAR DHRS4L2 DR1 ELK4 FRA10AC1 GFPT1 GSKIP GTF3C6 HEXB HLA-DMA HLA-DPA1 HLA-DPB1 HLA-DQA1 HLA-DRB1 HLA-DRB5 HMSD HNRNPK IFI44L ITGB2 LARP4 LGALS9 METTL2B MOGS NAP1L4 NDUFAF1 NDUFS5 NDUFV3 NT5DC2 OAS1 OS9 P4HTM PARP2 PBRM1 PPP3CC RAB27A RBIS RPLP0 RPS16 RPS9 SH3YL1 SMAD5 STYXL1 SYNRG TIFA TINAG TOR1AIP1 TTC4 TVP23C TYW3 U2AF1L4 UGP2 XPNPEP3 ZFP91 ZNF878

Column: 13059_2026_4205_MOESM7_ESM.xlsx-AI_allsQTL-Unnamed_7
Genes (729): A1BG ABCA10 ABCA2 ABHD12 ABHD3 ABRAXAS1 ACADM ACADVL ACIN1 ACP1 ACTG2 ACTR10 ADAM21 ADAP2 ADCK2 ADGRV1 ADH5 AFF4 AGAP2 AGPAT5 AIM2 AK7 AKAP9 AKIP1 AKIRIN1 AKNAD1 ALDH3A1 ALDH3A2 ALG8 ALKAL2 AMD1 ANAPC16 ANKRD10 ANKRD36C ANKRD54 ANTKMT AP1AR APH1B APIP ARFGEF2 ARID4A ARIH2 ARL14EP ARMH4 ASCC1 ASCC2 ASCC3 ASH1L ASIP ATAD3A ATAD5 ATG2B ATP10D ATP5MJ ATP5MK ATP5PO ATP6V0A1 AUP1 B4GALNT1 BAG1 BAHCC1 BBS1 BCCIP BCL2A1 BCL2L12 BMAL2 BRAF BRD2 BRMS1 BSG BTN1A1 BTN3A2 C11orf24 C14orf119 C19orf44 C2orf78 C2orf81 C4orf33 CA13 CAB39L CABP7 CALB1 CALHM2 CAMTA1 CAPZA1 CAPZA2 CARS1 CASP10 CASP8AP2 CBR3 CCDC142 CCDC18 CCDC198 CCDC32 CCDC66 CCDC74A CCDC74B CCDC78 CCL17 CCNB1IP1 CCPG1 CD200R1 CD46 CD58 CDC45 CDC7 CDK11A CDR2L CEACAM21 CENPE CENPL CENPQ CEP104 CEP131 CEP20 CEP57 CFAP43 CFLAR CHEK2 CHERP CHI3L2 CHLSN CHP1 CHRAC1 CHRNA3 CHRNA5 CHST14 CIAO3 CIAPIN1 CIROP CLDN5 CLDN7 CLEC2D CLK2 CNIH2 CNTLN COG7 COL11A2 COMMD8 COPB1 COQ9 COX16 COX20 COX6C COX7A2L CPNE3 CPSF2 CPT1C CRKL CRLF3 CRYL1 CRYZ CSE1L CTDNEP1 CTNNBL1 CTSH CWH43 DARS1 DARS2 DCBLD2 DCLRE1C DCPS DCXR DDX27 DDX5 DDX52 DDX60L DECR1 DENND2A DENND2B DHRS4 DHRS4L2 DHX32 DIDO1 DLG4 DLL3 DMAC1 DNAAF5 DNMT1 DOK4 DOP1B DPP7 DPY19L3 DQX1 DR1 DRG1 DTNB DUSP11 DVL2 DYM E2F5 EARS2 EEF1D EFCAB11 EIF2A EIF2AK4 EIF2S2 EIF3E EIF3J ELK4 ELP5 EME2 EML4 ENTREP3 ERCC6L2 ERICH1 ERVH48-1 ERVK3-1 EXO5 FAHD1 FAM111A FAM111B FAM162A FAM169A FAM186A FAM241A FANK1 FARP2 FBXW10B FCGR2B FDPS FGL1 FHOD3 FRA10AC1 FXR2 G3BP2 GAD1 GBA1 GCAT GCC2 GCFC2 GCN1 GDF9 GFM2 GFPT1 GGA2 GGA3 GHITM GID8 GINS1 GLT8D1 GLT8D2 GLYAT GLYATL3 GNL3 GOLGA8A GOLGA8B GOLIM4 GPAT2 GPAT3 GPER1 GPR146 GPR15 GSKIP GSTO1 GSTO2 GTF3C6 GUCD1 HADHA HADHB HAGH HAGHL HAUS2 HCN3 HDLBP HELQ HEXB HIRA HLA-A HLA-B HLA-C HLA-DMA HLA-DMB HLA-DPA1 HLA-DPB1 HLA-DQA1 HLA-DQA2 HLA-DQB1 HLA-DQB2 HLA-DRA HLA-DRB1 HLA-DRB5 HLA-F HLA-G HMGN4 HMSD HNRNPK HNRNPU HOMER2 HOXA3 HOXA7 HPF1 HS3ST6 HSCB HSP90B1 HSPA14 HYCC1 HYCC2 HYKK IFI44 IFI44L IFNAR2 IGFALS IL17F INO80B INPP1 INTS2 INVS IRF3 ITGB2 ITIH1 ITPRIP ITSN1 KATNBL1 KCNB1 KCNG3 KCTD10 KCTD14 KCTD2 KCTD20 KIAA0319L KIAA1328 KIF27 KIF3A KIF9 KLC2 KLHL18 KLHL20 KLHL5 KLRC1 KLRG1 KMT2B KMT5A KNL1 KPNA1 KSR1 LARP4 LARP7 LBX2 LCMT2 LEAP2 LGALS9 LIMS1 LOC124902694 LOC728743 LOXL3 LPXN LRP5 LRRC47 LRRC69 LRRCC1 LY75 LZTS2 MACF1 MAN1B1 MANBA MAPDA MAPK8IP3 MCM3 MCUR1 MDH2 MDN1 MED13 MEIOB METRN METTL2B MGME1 MGST1 MIB1 MIB2 MICA MIF4GD MIX23 MMAB MMUT MNAT1 MOGS MOV10 MPDU1 MRPL11 MRPL16 MRPL19 MRPL3 MRPL33 MRPL43 MRPL51 MRPL52 MRPS18C MRPS7 MTERF3 MTERF4 MTIF2 MTMR2 MUC12 MUC17 MVK MX1 MYH11 MZT2A MZT2B NAAA NAALADL2 NAP1L4 NAPRT NBN NCAPD2 NCDN NCOA3 NDUFA12 NDUFA3 NDUFAF1 NDUFAF8 NDUFB1 NDUFB2 NDUFB3 NDUFS5 NDUFV3 NEK4 NEURL1 NFU1 NINL NISCH NRIP3 NSA2 NT5DC2 NTPCR NUBP1 NUBP2 NUMB NUSAP1 OAS1 OAS3 OCIAD1 OCIAD2 OR6J1 OS9 OSCAR OSGIN2 OTUD6B OVOL2 P4HTM PACS1 PAFAH1B2 PAIP2 PAK1 PAPSS1 PARP2 PARP4 PASK PATJ PBRM1 PCGF1 PCGF6 PCM1 PDCD11 PDHX PDZD7 PFKP PHC1 PHF11 PI4KA PIERCE2 PIGB PIP4P2 PITRM1 PKLR PLA1A PLA2R1 PLEKHG2 POLG2 POLR2C POR POU5F1 POU6F2 PPP2R5B PPP3CC PRC1 PRKAR1B PRKAR2A PRKRIP1 PRMT1 PRPF31 PRPH PSMA1 PSMA3 PSMA4 PSMB2 PSMG4 PSPH PTDSS1 PXN PYCR3 PYROXD1 QNG1 QRSL1 R3HCC1L RAB1B RAB27A RAB8B RABGAP1L RALY RASGRP1 RBBP4 RBIS RBX1 RC3H1 RCBTB1 RECQL RETREG3 RIN1 RMDN1 RMI1 RNASEH1 RNF181 RNF19A RPF2 RPLP0 RPS16 RPS7 RPS9 RPUSD2 RTF1 RTKN RUNX3 RYK SCAMP3 SDHAF4 SEC61G SELENOT SEMA4G SENP3 SEPTIN2 SERP1 SERPINB10 SERPINB2 SERPINB9 SERPINC1 SERPIND1 SETD5 SETDB2 SFI1 SGO2 SH3YL1 SHBG SIDT1 SIL1 SIRAL2 SLC17A9 SLC23A1 SLC25A17 SLC25A20 SLC29A2 SLC2A4 SLC35E2B SLC35E3 SLC38A10 SLC39A14 SLC43A1 SLC45A3 SLC47A1 SLC47A2 SLC60A1 SLCO1A2 SLF2 SMAD5 SMC1B SMIM32 SMPD4 SMTNL1 SNAP23 SNAP29 SNED1 SNRPB SNRPB2 SNRPD1 SNRPD3 SNX5 SP140 SPAG1 SPATA31H1 SPATS2 SPCS1 SPDL1 SPG11 SPSB3 SRGAP3 SRP14 SSU72 ST13 ST3GAL6 ST7L STAB1 STAU1 STK33 STK38 STK38L STRBP STX3 STYXL1 SUB1 SUPT5H SWAP70 SYNC SYNRG TAF5 TAGLN TAMM41 TAPBPL TASOR TBCA TDG TDP1 TEFM TEPSIN TESK2 TET3 TFAP2E TGM5 TGM7 THUMPD3 TIFA TIGD5 TIMM50 TINAG TLN1 TLX2 TM2D1 TMEM120A TMEM150A TMEM151A TMEM156 TMEM161B TMEM167A TMEM240 TMX1 TNFAIP2 TNFSF12 TOMM7 TOR1AIP1 TOR1AIP2 TP53BP1 TPGS2 TPRKB TRIM56 TRIM66 TRIOBP TROAP TSLIG1 TSLIG3B TTC28 TTC31 TTC4 TTC5 TUBA3D TUBGCP4 TVP23A TVP23C TWNK TYW3 U2AF1L4 UAP1L1 UBE2D3 UBE2L6 UBE3B UFD1 UGP2 UQCC5 UQCC6 UQCR10 UQCRB UQCRQ UROS USO1 USP39 UVRAG VAMP1 VPS13B VPS33B VPS54 WARS1 WARS2 WBP1 WDPCP WDR4 WDR5B WDR6 WWP1 XPNPEP3 XRCC4 YIF1A YWHAH ZBTB20 ZBTB32 ZBTB37 ZC3H3 ZDHHC24 ZFAND2A ZFP69 ZFP91 ZKSCAN7 ZMAT5 ZNF20 ZNF28 ZNF451 ZNF493 ZNF507 ZNF512 ZNF544 ZNF586 ZNF587 ZNF587B ZNF595 ZNF610 ZNF660 ZNF684 ZNF700 ZNF708 ZNF718 ZNF738 ZNF763 ZNF776 ZNF8 ZNF844 ZNF85 ZNF878 ZNF880 ZNFX1 ZSCAN22 ZSCAN29

Column: 13059_2026_4205_MOESM8_ESM.xlsx-BothAIds0_2_SuSiEcs-Unnamed_4
Genes (48): AKAP9 BTN3A2 CA13 CENPE CFLAR DHRS4L2 DR1 ELK4 FRA10AC1 GFPT1 GSKIP HLA-DPA1 HLA-DPB1 HLA-DQA1 HLA-DRB1 HLA-DRB5 HMSD HNRNPK IFI44L ITGB2 LARP4 LGALS9 METTL2B NAP1L4 NDUFAF1 NDUFS5 NDUFV3 NT5DC2 OAS1 P4HTM PARP2 PBRM1 PIGBOS1 RBIS RPLP0 SH3YL1 SMAD5 STYXL1 SYNRG TIFA TINAG TOR1AIP1 TYW3 U2AF1L4 UGP2 XPNPEP3 ZFP91 ZNF878

Column: 13059_2026_4205_MOESM8_ESM.xlsx-EitherAIds0_2_SuSiEcs-Gene
Genes (95): AKAP9 AKIP1 ALDH3A2 APIP ATAD5 ATP5MJ BCL2L12 BTN3A2 CA13 CDK11A CENPE CFLAR CHI3L2 DHRS4L2 DOK4 DR1 EIF2S2 ELK4 EME2 FDPS FRA10AC1 GCFC2 GFPT1 GNL3 GSKIP GTF3C6 HAGH HDLBP HELQ HLA-DPA1 HLA-DPB1 HLA-DQA1 HLA-DRB1 HLA-DRB5 HMSD HNRNPK IFI44L ITGB2 KLC2 KLHL18 KMT5A LARP4 LGALS9 LIMS1 LZTS2 MAPDA MEIOB METTL2B MRPL43 MRPS18C MTIF2 MZT2B NAP1L4 NDUFAF1 NDUFB1 NDUFS5 NDUFV3 NT5DC2 NTPCR OAS1 P4HTM PARP2 PBRM1 PEBP4 PIGBOS1 PRC1 PRKAR1B RBIS RIN1 RMDN1 RNF181 RPLP0 RUNX3 SERPINB2 SH3YL1 SMAD5 STYXL1 SYNRG TDG THUMPD3 TIFA TINAG TOR1AIP1 TPGS2 TVP23A TYW3 U2AF1L4 UGP2 WARS1 XPNPEP3 YWHAH ZBTB20 ZFP91 ZNF586 ZNF878
